Paper: PMC7158903
Gene lists read by software from the paper's tables and supplementary files (Rummagene). Names were converted to human gene symbols, whatever the organism studied; row order is not kept.

Column: main.nxml--Unnamed_0
Genes (7): AAK1, GAK, JAK2, BMP2K, JAK3, JAK1, TYK2
